Paper: PMC12109566
Source: Rummagene, which extracts columns of genes from supplementary tables. Genes are given as human symbols even where the study used another organism, and not in the table's order.

Column: biomolecules-15-00698.nxml-Table_1-Target
Genes (5): PGR, ERBB2, ESR1, CDH1, MKI67
